Source: Rummagene, which extracts columns of genes from supplementary tables. Genes are given as human symbols even where the study used another organism, and not in the table's order.

Genes (9): ERBIN, IL2RA, IL4R, IL6R, JAK1, STAT3, STAT5B, STAT6, ZNF341
Column: falgy-06-1617714.nxml-Table_1-Gene

Paper: PMC12259432
